Gene lists read by software from the paper's tables and supplementary files (Rummagene). Names were converted to human gene symbols, whatever the organism studied; row order is not kept.

Genes (5): IFIT1 MX1 IRF1 GAPDH ISG15
Column: DataSheet_1.docx-0-Gene
Caption: reaction product was added to a mixture of forward and reversed MNV primers (19) (**Supplementary Table 1**)  Click here for additional data file

Paper: PMC9386532
